Source: Rummagene, which extracts columns of genes from supplementary tables. Genes are given as human symbols even where the study used another organism, and not in the table's order.

Genes (6): AKR1C1, CPEB1, FER1L6, PMAIP1, STAMBPL1, SYCE1
Column: v1.xml-Table_1-Targeted_gene

Paper: PMC3062633
